Gene lists read by software from the paper's tables and supplementary files (Rummagene). Names were converted to human gene symbols, whatever the organism studied; row order is not kept.

Genes (35): POMP ID3 PLK2 DNAJB6 ETV3 AZIN1 ZFAND5 RLIM TRPC4AP TRIM11 HSPA1L HAPSTR1 GADD45B TIPARP PTPN14 IFRD1 TRAIP PTOV1 PMF1 MKLN1 BAG3 ZC3H3 GMNN TSPYL2 HSPH1 PPTC7 ZNF503 SIRT7 CLSPN CDC6 ATG101 ZNF160 SQSTM1 DNAJB9 ZNF3
Column: ADVS-11-2306950-s001.pdf-8-protein

Genes (24): MICB DUSP2 OSER1 BFAR BLZF1 OSGIN1 ZNF622 SIVA1 CCDC82 PTGS2 ZMYND19 ABHD4 SUPT4H1 ZFAND2A IP6K2 RASIP1 ASPHD1 GGNBP2 MRFAP1 IFT52 ALAS1 PLAAT3 JMJD1C PPP1R15A
Column: ADVS-11-2306950-s001.pdf-9-PIAS3

Genes (21): FAM241B HOXC11 IL17RA HSPA1B MCL1 CFLAR TRIB3 SESN2 HMGCR EIF1AD ANKRD1 GDF15 ATF3 GADD45B PTPN14 HSPBAP1 CSRP2 NLRP1 RHPN2 STYXL1 CSF1
Column: ADVS-11-2306950-s001.pdf-11-Stress

Genes (35): MAPK8IP3 TNKS2 NFKBIB CCNQ BBS4 PARP8 BLZF1 TENT5A ARL6IP1 IFT52 PINK1 APOL6 PDE4D ANKH PNPLA2 B9D1 UHMK1 RAB39A MOAP1 APOL1 BBS5 PLEKHB2 PRELID1 PICK1 AMOTL2 PNPLA3 RHOBTB3 GUF1 RASSF9 KDELR3 EFCAB7 PLAAT3 GOLT1B ATP6V1H POPDC1
Column: ADVS-11-2306950-s001.pdf-11-trafficking

Genes (32): SPTY2D1 NECAB3 HSPB1 BAG3 BBS10 DNAJB9 ASB8 BTRC PIM1 SIK1 DNAJB6 CDK6 SERPINB7 HSPB8 ABHD3 POMP FNIP1 DNAJB4 CLU SYNM DNAJA1 HSPH1 CHAC1 DNAJB2 HSPA6 HSPA1L HIPK1 PIM2 DNAJB1 NUAK1 TMBIM6 GBP3
Column: ADVS-11-2306950-s001.pdf-11-chaperone

Genes (33): ABHD2 WSB1 HERPUD1 KLHL15 TNKS CCNB1IP1 KLHL28 FBXO32 RNF145 KCTD13 AZIN1 ZFAND5 KLHL24 SOCS3 ASB6 ANKRD13B KLHL21 KLHL25 TRIM35 HAPSTR1 PRAME OLR1 FBXL5 RNF4 TRPC4AP AMBRA1 ATG101 ARRDC4 BCKDHB ASXL1 PTPRN PCMTD1 NOCT
Column: ADVS-11-2306950-s001.pdf-11-degradation

Genes (35): HIF1A DUX1 ARC IFRD1 CDC6 KRABD4 BRF2 NFE2L1 CNOT8 GEN1 DGAT2 CDKN1A JUN CCND3 MED10 ID1 CCNA1 NR1D1 CPEB1 ETS1 ETS2 IFIT2 BHLHE40 IER5 E2F3 MAFK HDAC11 EPAS1 GPATCH3 NBPF1 CDT1 IL3RA DGCR6L IER2 DUSP1
Column: ADVS-11-2306950-s001.pdf-11-DNA_RNA

Genes (35): DYRK3 ASH1L PPP1R15B EIF2AK1 CCSER2 ALAS1 ATP5MC1 BTG1 TEDC1 AMD1 ATP5MC2 LMTK2 ARAP2 PPP1R15A FDFT1 ATP5MC3 CEP44 DUSP14 SACK1G MAPK6 DUSP10 MAD2L1BP DUSP5 FIGN JMJD1C ABHD4 DNAH14 CHKA METTL22 DUSP2 ETNK1 GNB5 JMJD4 LPIN3 CEP57L1
Column: ADVS-11-2306950-s001.pdf-11-synthesis

Genes (33): ANKRD18A CCDC82 PRMT2IP BCAS4 NRIP3 PNMA1 RND3 RIT1 LONRF3 ZFAND2A ASPSCR1 ZSWIM4 ARRDC2 GRIN2D CYB5D1 DNAAF19 FERRY3 ARMCX5 DEF8 ABTB2 EGFLAM ADIPOR2 ANKRD39 TUFT1 CCDC15 PHTF2 MORC4 ARL5B IFFO2 HDIP1 ASPHD1 BFAR DDX53
Column: ADVS-11-2306950-s001.pdf-11-others

Genes (10): SPHK1 SNX10 TGOLN2 SNF8 SGK1 WHAMM SNX15 ZBED5 UGCG SNX14
Column: ADVS-11-2306950-s001.pdf-12-RHOD

Genes (36): PFKFB3 RPS27A PJA1 RFWD3 UBR3 OTUD5 OTUD1 HERC6 PPTC7 NDFIP2 COP1 SMURF1 FEM1C MAGEA3 PJA2 KLHDC10 NKIRAS1 TRIM37 FBXO44 GNL3L FBXW5 SACK1D SQSTM1 TTLL4 PLK2 MAGEA6 RMND5B OS9 KCTD10 KCTD5 MKLN1 FANCL TNFAIP1 RLIM FBXW11 TRIM11
Column: ADVS-11-2306950-s001.pdf-12-DCAF12

Genes (37): ZNF317 ETV3 FANCC ZNF195 ARMC7 ATXN1 DUSP16 CCDC59 CCNF CYP1B1 CCND1 BMP6 ABLIM3 ENC1 CCNC APEX2 CENPT EAF1 TRMT44 OASL BAHD1 CCN1 CLSPN CBX6 AP5Z1 ALKBH1 GATB YJU2B ATF6 ELOF1 RBM48 AHR RTL5 RTL8A RHEBL1 ZNF200 ZFP37
Column: ADVS-11-2306950-s001.pdf-12-OAS1

Genes (37): SLC9A7 RNF10 SLC26A11 STIL NEK2 AMD1 SMCR8 SLC25A25 WEE1 SLC37A4 RELT RNF19B TBC1D30 PLIN2 PTGS2 ALAS1 SSR2 RASIP1 OSGIN2 SENP5 ARAP2 SQLE PHLDA2 ABHD4 RGS2 NAA60 RNF168 SPICE1 PAQR5 PANK3 NDUFS4 NSUN3 NMNAT2 PDK4 TMEM170A PPP2R3C SLC25A38
Column: ADVS-11-2306950-s001.pdf-12-MYO10

Genes (10): CTNNB1 YPEL5 ZRANB1 YOD1 USP18 USP37 XDH ZYG11A ZUP1 ZFAND6
Column: ADVS-11-2306950-s001.pdf-13-USP16

Genes (37): MAP1LC3B2 HOXC13 ID3 PHLDA3 ISG20 POLR3K RBM5 PEG10 NCOA4 KANSL1 NABP1 LRIF1 NRIP1 IRAK2 NR4A2 PMF1 MGA JMY PRDM6 PIAS3 NOVA2 MCM10 GMNN MAML1 PHF20 PTOV1 MSX1 ING1 POC1A POLH PPM1D PER3 GNAS H2AC6 IFIT1 IFIH1 MED19
Column: ADVS-11-2306950-s001.pdf-13-GGNBP2

Genes (37): TEDC1 METTL22 DUSP10 LPIN3 NDUFS4 ETNK1 PPP1R15B ATP5MC2 DUSP14 NMNAT2 ATP5MC3 OSGIN2 SACK1G DUSP5 CHKA NAA60 CCSER2 EIF2AK1 MAPK6 DUSP2 MYO10 NEK2 LMTK2 DNAH14 JMJD1C PPP1R15A CEP57L1 ASH1L GNB5 CEP44 FDFT1 MAD2L1BP FIGN NSUN3 JMJD4 DYRK3 BTG1
Column: ADVS-11-2306950-s001.pdf-13-ATP5G1

Genes (37): ZFP36L1 SCNM1 TRAIP ZBTB11 ZFX TEN1 SIX4 TIPARP TDRD9 TNIP2 TPGS2 TBX2 ZBTB20 SIRT7 USB1 THAP5 TDRD12 VDR SNAPC3 ZBTB35 TERF2IP TSC22D1 SUPT4H1 UBB STAU1 ZC3H3 TAF7 ZNF121 SREBF2 STON2 SNAPC1 ZNF160 TSPYL2 SPATC1L TDP2 ZNF14 TFDP2
Column: ADVS-11-2306950-s001.pdf-14-RBPMS

Genes (26): SMCR8 TBC1D30 SLC9A7 SPICE1 TMEM170A PTGS2 RASIP1 PAQR5 RGS2 STIL WEE1 PLIN2 SLC26A11 RNF19B RNF10 SLC25A38 RNF168 PPP2R3C SENP5 SLC25A25 SLC37A4 RELT PHLDA2 SQLE SSR2 PDK4
Column: ADVS-11-2306950-s001.pdf-14-PANK3

Genes (23): ZNF600 ZNHIT6 ZNF35 ZNF3 ZNF562 ZNF410 ZNF813 ZNF622 ZNF419 ZNF7 ZNF503 ZNF777 ZSCAN26 ZNF417 ZNF81 ZNF304 ZXDB ZNF292 ZNF724 ZNF791 ZXDC ZNF426 ZNF845
Column: ADVS-11-2306950-s001.pdf-15-ZNF260

Genes (31): IER5 HSPA1L TRIB3 RBM48 NECAB3 HERPUD1 ZFP37 EPAS1 HSPA6 ARRDC2 HMGCR PCMTD1 PJA1 TNKS2 CDKN1A STYXL1 ANKRD1 CDC6 MOAP1 KLHL25 HIF1A PLK2 ADIPOR2 NRIP3 WSB1 PPP1R15A ATP5MC3 ZFAND2A RLIM ANKRD42 TIPARP
Column: ADVS-11-2306950-s001.pdf-16-protein

Paper: PMC11095223
